Source: Rummagene, which extracts columns of genes from supplementary tables. Genes are given as human symbols even where the study used another organism, and not in the table's order.

Genes (876): A2ML1, AASDH, ABCA3, ABCC5, ABI3BP, ABL2, ABTB2, ACKR1, ACLY, ACOXL, ACP7, ACSS1, ACTA2, ACTN3, ACTN4, ADAMTS4, ADAMTSL3, ADCK1, ADCY1, ADCY7, ADCYAP1R1, ADD3, ADGRE1, ADGRE2, ADGRE3, ADGRG7, ADHFE1, ADK, ADORA1, AFAP1, AFDN, AFF3, AGA, AGBL3, AHNAK, AIFM2, AIRE, AKTIP, ALDH3A2, ALKBH4, ALPK3, ALS2, AMPD2, AMZ2, ANKDD1A, ANKFN1, ANKIB1, ANKMY1, ANKRD10, ANKRD36B, ANKRD40, ANKS1B, ANO2, ANP32E, ANTXR1, AP2A1, AP3B1, APMAP, APRT, ARFIP1, ARHGAP23, ARHGAP24, ARHGEF28, ARIH1, ARK2C, ARL3, ARMC2, ARRDC2, ARSA, ARSB, ARSG, ASGR2, ASIC5, ATCAY, ATG10, ATOH8, ATP10A, ATP10B, ATP13A1, ATP1A4, ATP2B4, ATP2C1, ATR, ATRNL1, ATXN2L, AXDND1, B4GALT1, B9D2, BABAM2, BAX, BAZ2A, BBS9, BBX, BCAS3, BCAS4, BCL2L13, BCR, BID, BIRC3, BIRC6, BLOC1S2, BNIPL, BTN3A2, BTN3A3, BTNL3, C12orf43, C12orf56, C19orf53, C1orf159, C2, C21orf58, C3orf22, CABP1, CACNA1B, CAMK2B, CAMK4, CAMKK2, CAMTA2, CAPG, CAPN12, CAPRIN2, CARD8, CARMIL1, CASS4, CAST, CATSPERQ, CBLB, CBLN3, CBS, CC2D1B, CC2D2A, CCDC137, CCDC146, CCDC15, CCDC158, CCDC184, CCDC30, CCDC32, CCDC40, CCDC42, CCDC69, CCDC71, CCDC88B, CCHCR1, CCT5, CD300C, CD36, CD47, CD48, CDA, CDC123, CDC14A, CDC16, CDCA4, CDK4, CDKL1, CELF2, CELSR2, CENATAC, CEP104, CHMP1A, CHRNB1, CHST8, CHURC1-FNTB, CIDEC, CIMIP2C, CKAP2, CKS2, CLDN5, CLEC12A, CLEC2B, CLEC3B, CLIP3, CLNK, CMBL, CMTM7, CMTM8, CNGA1, CNIH2, CNN2, CNOT6, CNTN2, CNTNAP4, CNTRL, COG5, COL18A1, COL28A1, COL5A1, COL7A1, COMMD2, COMMD4, CORIN, CPAMD8, CPAP, CPD, CPEB4, CPM, CPNE4, CPT1C, CRB1, CRELD2, CRHR1, CRISPLD2, CRTC1, CSDC2, CSRNP2, CSTF3, CTSC, CUL5, CXXC5, CYB5B, CYB5R3, CYBA, CYFIP1, CYP17A1, CYP2B6, CYP2S1, CYP3A4, CYP4V2, CYTIP, DAAM1, DBH, DCLRE1C, DCTN5, DCXR, DDX11, DDX42, DDX55, DEF6, DENND1A, DENND2D, DHODH, DHX38, DHX57, DIP2A, DNA2, DNAAF1, DNAH3, DNAI1, DNAJA4, DNAJB13, DNAJC15, DOCK3, DOCK6, DOK4, DPP8, DRC12, DSCAML1, DTX3L, EAF2, EBPL, ECE2, ECH1, EDEM2, EFCAB6, EGFL7, EIF5A, ELAPOR1, ELF5, ELMO1, EML3, ENG, ENGASE, ENTPD6, EPHX1, ERAP2, ERICH3, ERMAP, ERP27, EVPLL, F2RL1, FAAP20, FAM117A, FAM117B, FAM177A1, FAM184A, FAM20A, FAM219A, FANK1, FARP2, FARSA, FBLN5, FBN2, FBXO40, FCN1, FCRL1, FCRL5, FCSK, FDFT1, FECH, FEZ2, FGF12, FGFR1OP2, FHAD1, FHIP2B, FHIT, FHL3, FKBP8, FLCN, FLI1, FLVCR1, FLYWCH1, FN3KRP, FOXJ2, FRY, FSD2, FTO, FXYD5, G3BP2, GAA, GALK2, GALNS, GALNT9, GALT, GAPT, GARNL3, GCAT, GFAP, GFOD2, GGT7, GINS1, GMDS, GNA11, GNA12, GNAI3, GNB1L, GNLY, GNPTAB, GORASP2, GPD1, GPD2, GPR160, GPR179, GPS2, GPX7, GRIA1, GSDMD, GZMB, H2BC5, HAPLN3, HAUS4, HDAC7, HEBP1, HERC2, HEXD, HFM1, HIBCH, HIP1, HLCS, HMBOX1, HMGN1, HNRNPM, HOXB7, HPCAL1, HPCAL4, HSCB, HSD17B11, HSD17B12, HSPB6, HTRA1, HYAL2, ICAM5, IKBKE, IKZF1, IKZF3, IL16, IL18RAP, IL2RB, IL36R, INTS1, IPO13, IPO8, IREB2, IRF5, ITGA11, ITGA3, ITGAD, ITGAL, ITGAM, ITGAX, ITGB6, ITIH4, ITSN1, JADE1, JAM2, JAML, KALRN, KAZN, KCNB1, KCNJ12, KCNJ6, KCNN3, KCTD10, KCTD19, KDELR2, KDM1B, KDSR, KIAA0930, KIAA1328, KIF13B, KLC1, KLHL36, KPNA3, KSR1, KSR2, KTN1, KYAT1, LAP3, LASP1, LATS1, LBX2, LDHA, LEMD3, LGALS2, LHPP, LIAS, LIG1, LILRA3, LINS1, LNX2, LOXL2, LPCAT2, LPIN1, LRP5, LRRC20, LRRC25, LRRC8C, LRSAM1, LRWD1, LST1, LTN1, LZTR1, MADCAM1, MAL, MAN2A1, MANBA, MAP2K5, MAP4K4, MAP6D1, MAPK3, MAPK8IP3, MAPRE2, MARK3, MAU2, MBD3, MBP, MBTD1, MCOLN2, MCTP1, MDGA1, MED15, MEFV, MFN2, MGAT5B, MGMT, MGST3, MICB, MMP24OS, MNDA, MOB3C, MPP4, MPPE1, MPRIP, MRE11, MRPL52, MRPL54, MS4A15, MSH3, MSMB, MTHFR, MTRF1L, MTRR, MUC1, MUSK, MVB12B, MYBPC1, MYH14, MYH6, MYH7B, MYL6B, MYO15A, MYO18B, MYOM2, N4BP1, N4BP2, N4BP2L2, NAAA, NBPF10, NCAPD2, NCF4, NCOR2, NDUFA7, NDUFS3, NECTIN2, NELL2, NFIC, NFXL1, NINL, NIPAL1, NIPAL3, NLRC3, NLRP2, NMNAT3, NOS1AP, NOTCH1, NPBWR2, NQO2, NSUN2, NSUN4, NT5C2, NT5DC3, NT5E, NTRK1, NUP85, NUP88, NUP98, OAS3, OCIAD1, OPA1, OPA3, OPRD1, OR51B5, OR6N1, OSBPL2, OSER1, OSGIN2, OSTF1, OVGP1, P2RX1, PAK4, PAPSS1, PASK, PATJ, PDCD2, PDE4C, PDE7A, PDE7B, PDZK1IP1, PDZRN4, PEAK1, PEX26, PEX5L, PEX6, PF4V1, PGAP6, PGP, PHF11, PHF21A, PHLDB3, PI16, PICK1, PIGN, PIK3AP1, PITRM1, PIWIL3, PKNOX1, PLA2G4C, PLA2G4E, PLAAT3, PLCB3, PLD3, PLEKHB1, PLEKHO2, PMS2, PNP, PNPLA6, POC1B, POLDIP3, POLH, PON1, PON3, PPEF2, PPFIA4, PPFIBP2, PPIE, PPP2R2B, PPP2R2C, PRKAG2, PRKCB, PRKCH, PRMT2, PRMT7, PROS1, PRP4K, PSMC1, PSMD1, PSORS1C1, PTGIR, PTPRJ, PTPRT, PVR, QPRT, QRSL1, QSOX1, RAB24, RAB5B, RAB6A, RABAC1, RAD23A, RALGPS1, RAMP1, RAP1GAP2, RAPGEF1, RAPGEF3, RAPSN, RASGRF2, RBBP5, RBM4B, RBPJ, RBPMS2, REEP1, RELN, RFWD3, RGS6, RHOH, RIBC2, RMDN3, RNASEH2B, RNF181, RNF185, RNF220, RNPEP, ROBO3, RPA1, RPL23, RPL28, RPRD2, RPS13, RPS28, RPS9, RPTOR, RRP12, RSRC1, RTN1, RTN4RL2, RUSC2, RYR2, RYR3, S100P, SAMD9, SAMM50, SANBR, SARS2, SCAI, SCAPER, SCD, SCML4, SCN2A, SCO1, SCO2, SDHC, SDK1, SEC23A, SEH1L, SEMA4B, SENP2, SERAC1, SERPINB6, SERPINE2, SF1, SFXN4, SGTA, SH3PXD2A, SHMT1, SHTN1, SIGLEC12, SIK3, SIL1, SIN3A, SIRPB1, SIRPD, SIRPG, SKAP1, SLAMF8, SLC11A1, SLC12A6, SLC20A2, SLC24A4, SLC25A17, SLC25A35, SLC36A1, SLC39A11, SLC39A3, SLC41A3, SLC44A4, SLC46A3, SLC51A, SLC67A2, SLC7A6OS, SLCO3A1, SLFN5, SLX4, SMARCD1, SMCO4, SMG5, SMIM1, SMOX, SMYD1, SMYD3, SNAP29, SNAP47, SNAPC4, SNCA, SNPH, SNRNP48, SNX1, SNX19, SNX20, SNX29, SNX30, SNX5, SORCS2, SP100, SPARCL1, SPATA45, SPATC1L, SPG7, SPIB, SPON2, SPPL2A, SRCIN1, SRD5A2, SRI, SRRM3, SRSF6, ST3GAL3, STARD10, STAT3, STAT6, STK32A, STRA8, STX2, STXBP6, SULF2, SUPT20H, SURF6, SYCE1L, SYCE3, SYN3, SYNDIG1, SYNPO2, SYT9, SYTL2, SYTL3, TAF1B, TANC2, TANGO2, TAP2, TAPBPL, TBCA, TBCD, TBX21, TCF19, TDRD9, TESC, TESK2, TEX264, TFIP11, THNSL2, TIGD5, TJP2, TLN1, TMED8, TMEM121B, TMEM123, TMEM156, TMEM163, TMEM181, TMEM182, TMEM231, TMEM266, TMEM268, TMEM41B, TMEM50B, TMEM9B, TNFRSF13B, TNN, TNPO3, TNS1, TOLLIP, TOM1, TOMM22, TONSL, TPD52L1, TPK1, TRAPPC12, TREML4, TRIM44, TRIM58, TSC1, TSGA10, TSPAN14, TSPAN32, TTC27, TTC3, TTI1, TTLL11, TTLL4, TTLL9, TULP4, TVP23C, TWSG1, TXN2, TXNL4A, TXNRD3, UAP1L1, UBAP1, UBE2D1, UBE2J2, UBE2K, UBE4B, UMODL1, UNC13A, UNC5C, UPF2, UQCC1, UROC1, USP31, USP34, USP48, USPL1, VAMP8, VAV3, VCF1, VCL, VHL, VIPR1, VPS13C, VPS54, VSTM1, WAC, WARS1, WDPCP, WDR27, WDR41, WDR45B, WHR1, WIPI2, WNT3, XAF1, XKR4, XKR6, YBEY, YEATS4, YIF1B, YLPM1, YPEL4, YY1, ZBTB22, ZC2HC1A, ZDHHC14, ZFAND6, ZFP82, ZFTRAF1, ZHX2, ZMAT5, ZNF124, ZNF135, ZNF205, ZNF3, ZNF324B, ZNF341, ZNF367, ZNF426, ZNF473, ZNF536, ZNF576, ZNF589, ZNF609, ZNF626, ZNF814, ZNF83, ZNF875, ZNF91, ZUP1, ZYG11B
Column: 41398_2021_1756_MOESM1_ESM.xlsx-4_female_baseline_QTLs-nearByGene
Caption: differential GR-response gene expression analysis (combined GR-DEA) in all participants controlling for sex (Fig. **1**)  Supplementary Tables (all)

Genes (2158): AARSD1, AASDH, ABCA7, ABCB1, ABCC10, ABCC3, ABCC4, ABCC5, ABCF1, ABHD10, ABHD15, ABI1, ABTB3, ACAA1, ACACB, ACAD8, ACAT1, ACCS, ACER3, ACKR1, ACKR3, ACOX1, ACOX3, ACP4, ACP5, ACRBP, ACSF2, ACSL6, ACSS2, ACTA2, ACTB, ACTR5, ACYP2, ADA2, ADAM15, ADAR, ADAT1, ADCK1, ADCK2, ADGRE1, ADGRE2, ADGRE3, ADHFE1, ADK, ADM, AFAP1, AFDN, AFG2B, AGA, AGAP6, AGO2, AGPAT2, AGTPBP1, AHNAK, AHR, AIF1, AIP, AKAP10, AKAP13, AKIP1, AKTIP, ALCAM, ALDH16A1, ALDH3A2, ALDOA, ALKBH5, ALMS1, ALOX15, ALOX15B, ALOX5AP, AMFR, AMMECR1L, AMT, ANAPC13, ANAPC4, ANG, ANGPT1, ANKDD1A, ANKH, ANKMY1, ANKRD10, ANKRD13A, ANKRD13D, ANKRD16, ANKRD35, ANKRD36, ANKRD36B, ANKRD55, ANKRD9, ANKS6, ANPEP, ANXA11, ANXA2, ANXA5, ANXA6, AOAH, AP1G1, AP1M1, AP2B1, AP3B1, AP4B1, APBB1IP, APH1B, APIP, APOBEC3C, APPL2, ARF3, ARFIP1, ARHGAP15, ARHGAP19, ARHGAP24, ARHGAP27, ARHGAP33, ARHGAP9, ARHGEF19, ARID1A, ARL16, ARL17A, ARL3, ARL4A, ARL5A, ARPC5, ARPP19, ARRDC1, ARRDC2, ARRDC4, ARSA, ARSB, ARSG, ASAH1, ASB6, ASCC2, ASGR2, ASNS, ATF4, ATF6, ATF7IP2, ATG16L1, ATM, ATP11B, ATP13A1, ATP1A3, ATP23, ATP2B4, ATP5F1A, ATP5F1D, ATP5IF1, ATP6V0D1, ATP6V1C1, ATP6V1E2, ATP6V1G2, ATP8B1, ATP9A, ATRAID, ATRIP, AUP1, B2M, B3GALT4, B3GALT6, B4GALT4, B4GALT7, BAG4, BAG5, BANF1, BARD1, BAX, BAZ2B, BBS2, BCAS4, BCCIP, BCR, BID, BIN1, BIRC3, BLK, BLM, BLVRA, BLVRB, BMAL1, BORA, BORCS7, BRCA1, BRD3, BRD7, BRK1, BRWD1, BST1, BTBD6, BTG3, BTN2A1, BTN3A2, BTNL3, BTNL8, BYSL, C12orf43, C14orf132, C16orf54, C17orf58, C17orf75, C19orf12, C19orf33, C19orf53, C1RL, C1orf122, C1orf159, C1orf54, C21orf91, C2CD5, C3AR1, C5, C6orf89, C7orf25, C8orf33, C9orf72, C9orf78, CA2, CABP5, CACNA2D2, CACNA2D4, CALCOCO2, CALHM6, CALML4, CAMK1D, CAMKK2, CAND2, CAPN12, CAPRIN2, CARD16, CARD19, CARD8, CARD9, CARHSP1, CARM1, CARS1, CASP10, CASP3, CASP7, CAST, CAT, CBLB, CBLN3, CBS, CC2D1B, CCAR2, CCDC136, CCDC146, CCDC167, CCDC17, CCDC24, CCDC32, CCDC50, CCDC61, CCDC88B, CCDC9B, CCM2, CCNA2, CCNK, CCNL1, CCNT2, CCR1, CCR2, CCR3, CCS, CCSER2, CCT5, CCT7, CCT8, CCZ1B, CD14, CD1A, CD247, CD27, CD300C, CD36, CD37, CD3D, CD47, CD55, CD68, CD74, CD84, CD86, CD9, CD93, CD96, CDA, CDC14A, CDC16, CDC42, CDC42EP1, CDC42SE1, CDCA4, CDK10, CDK13, CDK19, CDK5, CDK5R1, CDK5RAP2, CDKL1, CDKN1B, CDS2, CEACAM21, CEACAM4, CEBPA, CEBPZ, CENATAC, CENPM, CENPV, CEP104, CEP19, CEP192, CEP250, CEP350, CEP41, CEP63, CEP85, CERS5, CFAP20, CFAP410, CFAP418, CHCHD10, CHCHD2, CHCHD5, CHD4, CHI3L2, CHMP2B, CHMP6, CHORDC1, CHPT1, CHRNB1, CHST13, CHST15, CHURC1, CIAO1, CIB1, CIPC, CISD1, CITED4, CLCN7, CLDN15, CLDN5, CLDND1, CLEC12A, CLEC2B, CLEC2D, CLEC3B, CLEC4A, CLEC4C, CLEC4G, CLEC7A, CLIC3, CLN6, CLPTM1L, CLTA, CLTB, CLYBL, CMBL, CMC2, CMTM7, CMTM8, CNDP2, CNIH1, CNN2, CNOT4, CNOT6, CNOT7, CNOT8, CNTNAP2, COA1, COBLL1, COG1, COG5, COL18A1, COL6A2, COLGALT1, COMMD10, COMMD2, COMMD5, COMTD1, COPB2, COPG2, COPS3, COPS5, COPS6, COQ2, COQ5, COQ8A, CORO1B, CORO1C, CORO2A, COX19, COX5B, CPEB3, CPEB4, CPNE1, CPPED1, CPSF1, CPSF2, CPT1B, CPVL, CRAT, CRBN, CREB1, CREB5, CRELD1, CRELD2, CRIPT, CRISPLD2, CRLS1, CROT, CRTC2, CRY2, CRYL1, CRYZ, CSE1L, CSK, CSNK1A1, CSNK2B, CST3, CSTA, CSTB, CTBP1, CTBS, CTC1, CTDNEP1, CTNNA1, CTNNB1, CTRC, CTRL, CTSA, CTSB, CTSC, CTSF, CTSH, CTSK, CTSL, CTSS, CTSW, CTSZ, CUL5, CWF19L1, CXCL16, CXCL5, CXCR5, CYB5R3, CYBRD1, CYP27A1, CYP2D7, CYP4F12, CYP4V2, CYRIA, CYRIB, CYSTM1, CYTH1, CYTIP, CZIB, DAAM1, DAB2, DAGLB, DAP, DAPK1, DBNDD1, DBNL, DCAF4, DCAKD, DCTD, DCTN5, DCXR, DDA1, DDIT3, DDT, DDX11, DDX18, DDX24, DDX42, DDX55, DDX56, DECR1, DEF6, DEF8, DEGS1, DEMA1, DENND3, DENND5B, DEXI, DGCR8, DGLUCY, DHFR, DHFR2, DHRS1, DHRS11, DHRS4, DHRS4L2, DHRS9, DHX30, DHX32, DHX34, DHX36, DHX57, DHX58, DIABLO, DIP2A, DIP2B, DISC1, DNA2, DNAAF11, DNAJA4, DNAJB11, DNAJB6, DNAJC13, DNAJC15, DNAJC27, DNASE2, DNM1L, DNMT3A, DNPH1, DNTTIP1, DOCK5, DOK2, DOP1B, DPF2, DPM2, DPM3, DPYSL2, DR1, DRAM1, DSC1, DSE, DSTN, DSTYK, DTX1, DTX2, DUS2, DUS3L, DUSP14, DUSP18, DUSP3, DYNLT1, DYNLT2B, DYRK2, EBPL, ECH1, ECHDC1, ECHDC2, EDEM2, EED, EEF1AKMT3, EEF1G, EHD4, EI24, EIF2B1, EIF2B2, EIF3B, EIF4E2, EIF4G2, EIF5, EIF5A, EIF6, ELAPOR1, ELL, ELOB, ELP2, ELP3, ELP5, EMC8, EML3, EML4, ENC1, ENGASE, ENO1, ENTPD1, ENTPD4, ENTPD5, ENTPD6, EPHB4, EPHX2, EPSTI1, ERAL1, ERAP1, ERAP2, ERCC1, ERCC3, ERMAP, ERO1A, ERP27, ERP44, ERV3-1, ESPN, ESS2, ESYT2, EXOC1, EXOSC2, EXOSC6, EXOSC7, EXT2, F2RL1, F5, FAAH, FAAP20, FAAP24, FAM107B, FAM117B, FAM120A, FAM120AOS, FAM120B, FAM13A, FAM162A, FAM171A1, FAM193A, FAM216A, FAM222B, FAM43A, FAM86B1, FAM89A, FAN1, FASN, FASTKD4, FAXDC2, FBH1, FBLN5, FBN2, FBRSL1, FBXL5, FBXO28, FBXO6, FBXO8, FBXW8, FCAR, FCER1G, FCER2, FCF1, FCGBP, FCGR2A, FCN1, FCRL3, FCRL5, FCRL6, FDFT1, FECH, FES, FEZ2, FGD2, FGF9, FHIP1B, FHIT, FHL2, FHL3, FHOD1, FIS1, FKBP11, FKBP14, FKBP15, FKBP1A, FLCN, FLYWCH2, FMO4, FN3KRP, FNBP1, FNDC3A, FOLR3, FOXP1, FOXRED1, FOXRED2, FPR2, FTH1, FXYD5, FZD2, G3BP2, GAA, GABBR1, GADD45A, GALC, GALK2, GALNT6, GAPDH, GAPT, GARRE1, GART, GAS7, GASK1B, GATA3, GATD3, GBA1, GBE1, GCAT, GCNT2, GDE1, GDPD5, GEMIN5, GET1, GFRA2, GGNBP2, GGPS1, GGT7, GLIPR1, GLMP, GLRX3, GLYCTK, GM2A, GMPPB, GMPS, GNA11, GNA12, GNAI3, GNB1L, GNG10, GNG7, GNG8, GNLY, GNPDA1, GOLGB1, GPD1L, GPR137B, GPR146, GPR160, GPR162, GPR19, GPX4, GPX7, GRAMD4, GRAP, GRB2, GRHPR, GRINA, GRK6, GSDMB, GSDMD, GSN, GSTK1, GSTM1, GSTT1, GSTZ1, GTF2H3, GTF3C2, GTF3C6, GUK1, GYPB, GYPE, GZMB, H1-0, H2BC12, H2BC5, H3C13, H6PD, HABP4, HACD3, HACE1, HAL, HAUS4, HAX1, HCLS1, HCN4, HDDC2, HDHD3, HEATR3, HEATR6, HEBP1, HERC1, HERC2, HERPUD1, HERPUD2, HES6, HEXD, HIBCH, HIF1A, HIGD1A, HIGD2A, HINFP, HIP1, HIVEP3, HLA-A, HLA-B, HLA-C, HLA-DOA, HLA-DOB, HLA-DPA1, HLA-DPB1, HLA-DQA1, HLA-DRA, HLA-DRB1, HLA-E, HLA-F, HLA-G, HM13, HMBOX1, HMBS, HMG20B, HMGN1, HMGN4, HNRNPA1L2, HNRNPAB, HNRNPC, HNRNPL, HNRNPLL, HNRNPUL1, HOOK1, HOXB2, HP, HP1BP3, HPCAL4, HPS1, HPS5, HSD17B11, HSD17B12, HSPA1B, HSPBAP1, HTATIP2, HYAL3, ICAM4, IDH3B, IER3, IER5, IFFO1, IFIT1B, IFIT3, IFNAR2, IFRD1, IGFBP7, IGFLR1, IGHMBP2, IKBIP, IKZF1, IKZF3, IL10, IL11RA, IL12RB1, IL15, IL16, IL18RAP, IL1B, IL1RN, IL21R, ILRUN, IMMT, INAFM1, INF2, INIP, INPP5B, INPP5E, INSIG1, INTS1, INTS4, INTS5, INTS6, INVS, IPO8, IQCN, IQGAP1, IQGAP3, IRAG1, IREB2, IRF2BPL, IRF5, IRS1, IRX3, ISCA1, ISG20, ISOC1, ISYNA1, ITGA10, ITGAX, ITGB7, ITIH4, ITLN1, ITPA, ITPR3, IVD, JADE1, JAML, JUP, KAZN, KBTBD2, KCND3, KCNIP3, KCNJ15, KCNK6, KCNMB1, KCNN4, KCTD10, KCTD2, KDELR2, KDM3B, KDSR, KHNYN, KIAA0040, KIAA0319L, KIAA2013, KIF1B, KIF26B, KIR2DL1, KIR2DL4, KIR3DL1, KIR3DL2, KIR3DL3, KLC1, KLHDC4, KLHL27, KLHL35, KLHL36, KLHL5, KLHL8, KLHL9, KLRC1, KLRG1, KNSTRN, KREMEN1, KRIT1, KRT1, KRT23, KRT72, KRT73, KTI12, KTN1, KYAT3, L3MBTL2, L3MBTL3, LACTB, LACTB2, LAMA5, LAMTOR5, LANCL1, LAP3, LAX1, LBH, LCLAT1, LCMT1, LCMT2, LDAH, LDLRAP1, LEMD3, LEPROT, LFNG, LGALS2, LGALS3BP, LGALS8, LGALS9, LHPP, LIAS, LIG3, LILRA2, LILRA3, LILRA5, LILRB1, LIMD2, LIMK2, LIN7A, LINS1, LIPA, LIPT1, LLGL1, LMBR1, LMBR1L, LMNA, LMO4, LPAR1, LPAR2, LPAR5, LPCAT2, LPIN2, LRMDA, LRPPRC, LRR1, LRRC14, LRRC25, LRRC28, LRRC57, LRRC8B, LRRC8C, LRRK2, LRWD1, LSG1, LSS, LST1, LTA, LTA4H, LTB, LTB4R, LTBP3, LUZP1, LY6G5C, LY86, LY9, LYG1, LYN, LYPD2, LYPLAL1, LYRM4, LYSMD4, LYZ, LZTR1, MACF1, MAD1L1, MAD2L1BP, MAF1, MAN1B1, MAN2B2, MAN2C1, MANBA, MANBAL, MANSC1, MAP1LC3A, MAP2K3, MAP2K5, MAP2K7, MAP3K11, MAP3K2, MAP3K20, MAP3K3, MAP3K5, MAP3K7CL, MAP6D1, MAP7, MAP7D1, MAPK3, MAPRE1, MAPRE3, MARCO, MAT2B, MAU2, MAX, MBNL1, MBP, MC1R, MCM3, MCM3AP, MCM6, MCM7, MCMBP, MCTP1, MCU, MDM4, ME2, MEAF6, MED10, MED19, MED22, MED29, MED4, MED8, MEFV, MEGF9, METTL17, METTL23, METTL5, MFF, MFGE8, MFN2, MFSD6, MGAT3, MGAT5, MGME1, MGMT, MGST2, MGST3, MICB, MIF4GD, MIS18A, MKNK1, MKNK2, MKRN1, MKRN2, MLKL, MLST8, MMAB, MMP25, MMUT, MNDA, MON1A, MON1B, MON2, MORC2, MPC1, MPEG1, MPHOSPH9, MPO, MPPE1, MPRIP, MPZL1, MPZL2, MR1, MRPL15, MRPL34, MRPL35, MRPL36, MRPL37, MRPL39, MRPL43, MRPL45, MRPL48, MRPL51, MRPL52, MRPL53, MRPL54, MRPS10, MRPS21, MRPS34, MRPS7, MRPS9, MS4A14, MS4A3, MS4A6A, MS4A7, MSH3, MSRA, MT1E, MT1F, MT1X, MTAP, MTF1, MTHFR, MTMR3, MTMR9, MTNAP1, MTPAP, MTRF1L, MTRR, MUL1, MUTYH, MVB12B, MVP, MXI1, MYBPC3, MYBPH, MYL1, MYL12B, MYL4, MYOF, MYOM1, MYOM2, N4BP1, N4BP2, N4BP2L2, NAAA, NACA, NACC2, NAGK, NAGPA, NAPB, NAPRT, NAPSA, NAXD, NBN, NCALD, NCAPD2, NCAPD3, NCF4, NCK2, NCOA4, NCR3LG1, NCSTN, NDE1, NDST2, NDUFA10, NDUFA12, NDUFA3, NDUFA7, NDUFA9, NDUFAF2, NDUFS1, NDUFS5, NDUFS8, NDUFV3, NECAB2, NECTIN2, NEIL2, NEK6, NELFCD, NEMP1, NFATC2IP, NFATC3, NFE2L3, NFIA, NFIX, NFKBIZ, NFU1, NFXL1, NGLY1, NGRN, NIBAN1, NICN1, NIN, NINJ1, NIPA2, NIPSNAP1, NKX3-1, NLRC4, NLRP12, NLRP2, NLRP3, NME1, NME8, NMI, NMNAT1, NMNAT3, NMRAL1, NMRK1, NMT1, NMT2, NOD2, NOP10, NOSIP, NPC2, NPHP3, NPTN, NQO2, NR1D2, NR1H3, NR2F6, NRDC, NRDE2, NRM, NSF, NSFL1C, NSG1, NSL1, NSMAF, NSMCE4A, NSUN2, NSUN4, NSUN7, NT5C3A, NT5C3B, NT5DC3, NT5E, NT5M, NTAQ1, NTPCR, NUCB1, NUCKS1, NUDT14, NUDT18, NUDT2, NUDT5, NUFIP2, NUP214, NUP42, NUP43, NUP50, NUP62, NUP85, OAF, OAS1, OAS2, OCIAD2, ODF2L, OGFOD3, OGFRL1, OGG1, OLIG1, OPLAH, OPRL1, OPTN, OR2W3, OR52K2, ORAI1, ORC5, ORM1, ORMDL3, OSBPL1A, OSBPL2, OSBPL5, OSCAR, OSER1, OSGEP, OTX1, OVGP1, OXLD1, P2RX1, PAAF1, PADI2, PAG1, PAIP2, PAK1IP1, PALS1, PAM, PAPSS1, PAPSS2, PAQR6, PAQR8, PARK7, PARP14, PARP2, PARP3, PASK, PAXBP1, PCBP2, PCCB, PCID2, PCM1, PCMTD1, PCMTD2, PCNT, PCSK5, PCYOX1, PDCD2, PDCD4, PDE4D, PDE9A, PDK2, PDLIM7, PDS5A, PDZD8, PDZK1IP1, PEAK3, PEF1, PELO, PEX5, PEX6, PF4V1, PFDN5, PFKFB2, PFKP, PGM1, PGM5, PGP, PHACTR4, PHF11, PHF3, PHGDH, PHLDB3, PHLPP1, PHYH, PI16, PI3, PIAS1, PIAS2, PIAS3, PICK1, PID1, PIGN, PIGP, PIGV, PIH1D1, PIK3IP1, PILRB, PIP4K2A, PIP4K2C, PIP5K1C, PISD, PITRM1, PJA2, PKIA, PKN1, PKP4, PLA2G4C, PLA2G7, PLAAT3, PLAGL1, PLAUR, PLBD1, PLCG1, PLCG2, PLD2, PLEC, PLEK, PLEKHO2, PLGRKT, PLIN2, PLOD1, PLSCR1, PLXNA2, PML, PMM2, PMPCA, PMS2, PNKD, PNKP, PNN, PNP, PNPLA7, POC5, POGLUT3, POLB, POLM, POLR1D, POLR1E, POLR1H, POLR2B, POLR2C, POLR2D, POLR2G, POLR2I, POLR2J, POLR3A, POLR3H, POMC, POMT1, POR, PPA1, PPA2, PPAT, PPFIBP2, PPIA, PPIE, PPIL3, PPM1F, PPP1CA, PPP1CB, PPP1R11, PPP1R16A, PPP1R2, PPP2R2B, PPP2R3A, PPP2R3C, PPP2R5A, PPP3CA, PPP3R1, PPP4R1, PPP6R1, PPT1, PRDX5, PREB, PRICKLE1, PRKAG2, PRKAR1A, PRKCA, PRKCB, PRKCSH, PRKDC, PRMT2, PRMT5, PRMT6, PRNP, PRORP, PRPF31, PRRC2A, PSAT1, PSD4, PSEN1, PSENEN, PSMB1, PSMB9, PSMD2, PSMD3, PSRC1, PSTPIP2, PTGDR, PTGDR2, PTGER2, PTGS1, PTP4A1, PTP4A2, PTP4A3, PTPA, PTPN1, PTPN12, PTPN22, PTPN7, PTPRN2, PTRH2, PTTG1IP, PVALB, PVRIG, PXMP2, PXYLP1, PYGB, PYHIN1, QDPR, QTGAL, R3HCC1L, RAB11FIP5, RAB12, RAB24, RAB32, RAB3IP, RAB5A, RAB6B, RAB7A, RAB8A, RABAC1, RABEP1, RABEPK, RABGAP1, RABGEF1, RABGGTA, RACGAP1, RAD17, RAD21, RAD51C, RAI1, RALBP1, RALGAPB, RALGPS1, RAMAC, RAP1A, RAP1GAP, RAP1GDS1, RAPGEF1, RBIS, RBL2, RBM12, RBM14, RBM34, RBM39, RBM43, RBMS1, RBMXL1, RBPJ, RBPMS2, RCN1, RDH13, RERE, RETSAT, RGS12, RGS14, RHOF, RIMS3, RIPOR1, RMI2, RNASE2, RNASE3, RNASE4, RNASE6, RNASET2, RNF11, RNF13, RNF14, RNF144B, RNF167, RNF185, RNF24, RNF34, RNF4, RNFT2, RNMT, RNPEP, ROBO3, ROGDI, RPA1, RPGRIP1, RPH3A, RPL12, RPL13, RPL13A, RPL14, RPL17, RPL26, RPL28, RPL36, RPL36AL, RPL37A, RPL6, RPL7, RPL7L1, RPL8, RPL9, RPN1, RPP25L, RPP38, RPS12, RPS13, RPS15, RPS20, RPS23, RPS26, RPS29, RPS5, RPS6, RPS6KB2, RPUSD4, RRAGD, RRM1, RRP12, RRP1B, RRP7A, RSPH3, RSRC1, RTL6, RTN4IP1, RUBCNL, RUFY3, RUNDC3A, RUNX2, RUVBL1, RYBP, S100A12, S100P, SAAL1, SAC3D1, SAMD9L, SAMM50, SAP30L, SARM1, SARS2, SAYSD1, SBF2, SCAMP1, SCAMP2, SCAND1, SCAP, SCAPER, SCLT1, SCML4, SCO1, SCO2, SCP2, SCYL3, SDF4, SDHAF4, SDHC, SDR39U1, SEC14L1, SEC14L5, SEC22C, SEC23B, SEC61A2, SECISBP2, SELENBP1, SELENOK, SELENOM, SELL, SELPLG, SEMA4A, SEMA4D, SENP2, SERINC3, SERPINA1, SERPINB1, SERPINB6, SERPINB9, SERPINE2, SERPING1, SERTAD3, SESN1, SESN3, SESTD1, SETD4, SETX, SF1, SF3A1, SF3A3, SFR1, SFT2D1, SFXN1, SFXN4, SGF29, SGSH, SH3BP1, SH3GLB2, SH3PXD2A, SHARPIN, SHC1, SHKBP1, SHLD1, SHMT1, SHPK, SHTN1, SIAH1, SIGLEC5, SIGLEC7, SIPA1L2, SIRAL2, SIRPA, SIRPB1, SIRPG, SIRT1, SKAP1, SKAP2, SKIC2, SKIC8, SKP1, SLBP, SLC11A1, SLC11A2, SLC18B1, SLC20A1, SLC22A15, SLC22A31, SLC24A4, SLC25A16, SLC25A26, SLC25A29, SLC26A11, SLC27A1, SLC27A3, SLC2A11, SLC2A8, SLC31A2, SLC33A2, SLC35A1, SLC35A4, SLC35A5, SLC36A1, SLC37A2, SLC38A1, SLC38A10, SLC39A3, SLC39A8, SLC41A3, SLC45A4, SLC46A2, SLC46A3, SLC48A1, SLC49A4, SLC4A8, SLC66A2, SLC67A1, SLC67A2, SLC68A1, SLC6A6, SLC6A9, SLC71A2, SLC7A1, SLC7A5, SLC7A6, SLC7A6OS, SLCO3A1, SLTM, SMAD5, SMAP1, SMARCA5, SMARCE1, SMDT1, SMG7, SMIM14, SMOX, SMUG1, SNAP29, SNCA, SNIP1, SNRNP27, SNRNP48, SNRPD3, SNX19, SNX29, SNX30, SOAT1, SOD2, SON, SOS1, SOX13, SP1, SPAG7, SPARC, SPATA20, SPATC1L, SPCS1, SPG7, SPHK1, SPI1, SPIB, SPN, SPNS1, SPPL2A, SPRYD4, SPTSSA, SRA1, SRC, SREBF1, SRI, SRP54, SRRM1, SRSF10, SRSF3, SRSF6, SSBP1, SSH2, SSH3, SSNA1, SSR1, SSRP1, ST3GAL5, ST6GAL1, ST6GALNAC2, ST6GALNAC6, STAG1, STAMBP, STARD10, STARD3NL, STAT2, STAT6, STEAP3, STEAP4, STIM2, STN1, STRC, STX2, STX4, STYXL1, SUCLA2, SUCLG2, SULF2, SUMF2, SUN2, SUPT20H, SUPT4H1, SUPT5H, SURF2, SURF6, SUSD1, SVBP, SWI5, SYF2, SYK, SYNGR1, SYNJ2, SYNJ2BP, SYS1, SYTL1, SYTL2, TAF1C, TAF6, TAGLN, TAGLN2, TAMM41, TAP2, TAPBPL, TARP, TARS2, TAS2R10, TATDN2, TBC1D15, TBC1D17, TBCD, TBCE, TBKBP1, TBPL1, TCEA3, TCF20, TCF25, TCFL5, TCHP, TCL1A, TCL1B, TCP11L1, TDG, TDRD9, TEAD2, TECPR1, TEDC1, TENT5C, TEPSIN, TERF2, TES, TFAM, TFCP2, TFG, TFIP11, TGFBI, TGFBR2, TGIF1, TGIF2, TGM3, THAP6, THNSL2, TIA1, TIAM2, TIGD5, TIMCC, TIMM10, TIMM23, TIMP2, TIPRL, TJP2, TKT, TLE4, TLE5, TLK2, TLR4, TLR5, TM6SF1, TM7SF3, TM9SF4, TMC8, TMCC1, TMED4, TMED5, TMED9, TMEM107, TMEM121B, TMEM140, TMEM156, TMEM158, TMEM176A, TMEM176B, TMEM184B, TMEM192, TMEM204, TMEM218, TMEM230, TMEM245, TMEM259, TMEM260, TMEM33, TMEM41B, TMEM42, TMEM45B, TMEM50A, TMEM50B, TMEM51, TMEM60, TMEM63A, TMEM79, TMEM86B, TMEM9, TMEM91, TMEM97, TMUB2, TMX1, TMX2, TMX4, TNF, TNFAIP6, TNFRSF10A, TNFRSF10B, TNFRSF10C, TNFRSF4, TNFSF12, TNFSF14, TNFSF4, TNFSF8, TNIK, TNRC6C, TNS1, TOM1, TOMM34, TOMM5, TOP3B, TOR1A, TOR3A, TP53BP2, TP53I3, TPCN2, TPGS2, TPK1, TPM1, TPM2, TPR, TPRG1L, TPST1, TPST2, TRADD, TRAK1, TRAPPC10, TRAPPC12, TRAPPC2L, TRAPPC3, TRAPPC4, TRAPPC5, TRAPPC6B, TRAPPC9, TREM1, TRIM10, TRIM23, TRIM27, TRIM37, TRIM38, TRIM4, TRIM44, TRIM5, TRIM65, TRIM68, TRIM8, TRIOBP, TRMO, TRMT112, TRMT61A, TRPC4AP, TRPM6, TSEN2, TSPAN14, TSPAN3, TSPAN31, TSPO, TSTD2, TTC14, TTC16, TTC21A, TTC3, TTC32, TTC39B, TTC5, TTLL4, TUBB2A, TUBGCP6, TUFM, TWSG1, TYMP, TYW1, TYW2, U2AF1L4, UAP1L1, UBA6, UBA7, UBAP2L, UBASH3A, UBE2B, UBE2E3, UBE2F, UBE2G2, UBE2L3, UBE2L6, UBE2Q1, UBE2V2, UBE2Z, UBE3C, UBL3, UBP1, UBQLNL, UBR7, UBXN2A, UCP2, ULK1, ULK3, UNC45A, UNG, UNKL, UPB1, UPF3A, UQCC1, UQCR10, URGCP, URM1, UROD, USF1, USF2, USP22, USP3, USP32, USP4, USP47, USP48, UTP3, UTRN, UVSSA, VAC14, VAMP1, VAMP3, VAMP8, VARS1, VARS2, VASH1, VASP, VAV3, VCPKMT, VEZT, VHL, VIPR1, VKORC1L1, VNN1, VNN2, VPS16, VPS28, VPS37C, VPS8, VRK3, VSTM1, VWF, WAC, WARS1, WASHC3, WDR19, WDR4, WDR41, WDR48, WDR53, WDR55, WDR6, WDR73, WDR74, WDR86, WDR97, WDSUB1, WHAMM, WIPF1, WIPI1, WIPI2, WLS, XAF1, XBP1, XKR8, XPR1, XRCC1, XTBD1, XYLT1, YAF2, YBEY, YEATS4, YIPF2, YJU2, YPEL1, YPEL2, YWHAB, ZAP70, ZBED11, ZBTB25, ZBTB35, ZBTB39, ZBTB40, ZC2HC1A, ZDHHC12, ZER1, ZFAND2A, ZFAND5, ZFAND6, ZFP14, ZFP82, ZFP90, ZFYVE19, ZGPAT, ZHX2, ZKSCAN1, ZKSCAN3, ZMAT3, ZMIZ2, ZMYM5, ZMYND15, ZMYND8, ZNF143, ZNF213, ZNF224, ZNF234, ZNF264, ZNF266, ZNF274, ZNF319, ZNF333, ZNF337, ZNF345, ZNF358, ZNF362, ZNF37A, ZNF395, ZNF417, ZNF451, ZNF467, ZNF473, ZNF493, ZNF503, ZNF514, ZNF516, ZNF518B, ZNF544, ZNF586, ZNF589, ZNF593, ZNF598, ZNF626, ZNF641, ZNF652, ZNF668, ZNF682, ZNF696, ZNF7, ZNF74, ZNF76, ZNF766, ZNF785, ZNF791, ZNF823, ZNF83, ZNF830, ZNF831, ZNF839, ZNF91, ZRANB1, ZYG11B, ZYX
Column: 41398_2021_1756_MOESM1_ESM.xlsx-5_male_baseline_QTLs-Gene_symbol
Caption: differential GR-response gene expression analysis (combined GR-DEA) in all participants controlling for sex (Fig. **1**)  Supplementary Tables (all)

Paper: PMC8669026 (part 3 of 5)
